Paper: PMC3046447
Source: Rummagene, which extracts columns of genes from supplementary tables. Genes are given as human symbols even where the study used another organism, and not in the table's order.

Column: bcr2785.nxml--Gene
Caption: cancer for BRCA1 and BRCA2 mutation carriers are presented in Table 3 and Table **4**  Genotype distributions of 24 candidate modifier SNPs and hazard ratio estimates for BRCA2 mutation carriersABL1ARHGEF2ELMO1HNRPDLIL4RLSM2PER1PLCG2PLD3SLC20A1SMAD3THEM2TOMM40VNN2 /VNN3
Genes (13): ABL1, ACOT13, ARHGEF2, ELMO1, HNRNPDL, IL4R, LSM2, PER1, PLCG2, PLD3, SLC20A1, SMAD3, TOMM40

Column: bcr2785-S2.DOCX-0-Gene
Caption: In a previous report, we proposed 13 genes (ARHGEF**2**)  Additional file 2Supplementary Table S2. List of 37 candidate BRCA1/2 risk modifier SNPs. Each SNP listed was tagged to a gene and shown to be associated with breast cancer risk from the CGEMS Study version 1  Click here for file
Genes (19): ABL1, ACOT13, ARHGEF2, ELMO1, HNRNPDL, IL4R, JUND, LSM2, MAGED2, MLF2, MLH1, MS4A1, PER1, PLCG2, PLD3, SLC20A1, SMAD3, STIP1, TOMM40

Column: bcr2785-S1.DOCX-0-Gene_symbol
Caption: In a previous report, we proposed **1**  Additional file 1Supplementary Table S1. Genes predicted to modify risk. Genes predicted to modify risk in BRCA1 and/or BRCA2 mutation carriers by Walker and colleagues [18]  Click here for file
Genes (19): ABL1, ACOT13, ARHGEF2, ELMO1, EPM2AIP1, HNRNPDL, IL4R, JUND, LSM2, MAGED2, MS4A1, PER1, PLCG2, PLD3, SLC20A1, SMAD3, STIP1, TOMM40, VNN2
